Paper: PMC7918961
Source: Rummagene, which extracts columns of genes from supplementary tables. Genes are given as human symbols even where the study used another organism, and not in the table's order.

Column: cancers-13-00804.nxml--Target
Genes (6): ALK BRAF EGFR ERBB2 RET ROS1
